Gene lists read by software from the paper's tables and supplementary files (Rummagene). Names were converted to human gene symbols, whatever the organism studied; row order is not kept.

Genes (61): ANXA6, KANK2, CFL2, ACSS1, CNRIP1, HSPA1A, ABHD11, GATM, DHRS7, RPS7, RRAS, AKAP12, IGF2R, CAVIN1, POSTN, FUNDC2, BPNT1, TGFBI, ARF3, HNRNPC, CLIC4, MTHFD1, BDH1, LPP, ISYNA1, PGM5, HSPB6, DSTN, DES, FHL1, HMGCS2, IDH1, DDAH1, STIP1, ZYX, ITGA5, ZAN, MGST3, CTH, TAGLN, LANCL1, ALB, BKGD, CD44, MCCC1, RAP1A, COL1A1, ATP5PB, AK1, SSR4, DBI, MAOA, PDLIM7, ACADSB, SQOR, PRELP, PDLIM3, RPS19, SYNPO2, STOM, LGALS1
Column: main.nxml--Gene_name
Caption: pathway and DEP contained in each KEGG pathway are shown in Fig. 4 and **Table 3**  Kyoto encyclopedia of genes and genomes (KEGG) analysis of differentially expressed proteins in the ruminal epithelia of lambs in the milk plus starter group compared with milk group lambsIDH1, CTH, LOC101114663, ATP5F1, BDH1, HMGCS2, MTHFD1IDH1, CTHIDH1BDH1, HMGCS2SQRDLATP5F1CTHHMGCS2IDH1, MGST3LOC101114663MTHFD1MGST3, LOC101114663MGST3RAP1ASSR4DES

Genes (10): ATP5PB, SSR4, MGST3, RAP1A, HMGCS2, SQOR, MTHFD1, CTH, DES, IDH1
Column: main.nxml--DEP

Paper: PMC8567165
